Paper: PMC5958691
Source: Rummagene, which extracts columns of genes from supplementary tables. Genes are given as human symbols even where the study used another organism, and not in the table's order.

Column: ol-15-06-9174.nxml--Gene
Caption: somatic alterations (40 point mutations and 4 deletions/insertions) were identified in the whole series. **Table II**  Genetic alterations in our series (n=42) of ATC and PDTC casesNRASBRAFAKTTP53PIK3CAPTENTERTALKn. mutations
Genes (8): AKT1 ALK BRAF NRAS PIK3CA PTEN TERT TP53
